Paper: PMC8145808
Source: Rummagene, which extracts columns of genes from supplementary tables. Genes are given as human symbols even where the study used another organism, and not in the table's order.

Column: jpm-11-00352.nxml--Unnamed_0
Caption: The list of coding DE RNAs, ranked by their FC, is reported in **Table 2**  List of DE RNAs ranked according to their absolute value of fold change (log2FC). The gene’s p.value is also reported, along with their function, as described in the STRING or UniProtKB databaseRPS4Y1EIF1AYKDM5DUTYUSP9YDDX3YZFYTRDNPRKYNLGN4YNECAB1ROR2SFRP2C17orf97AC010879.2SAA2MUC20PI16B4GALT6MXRA5PHGDHC1orf226HMGN5ZRSR2AC073283.3GOLIM4IRS1AC009163.5TCEAL9WDR60NSRP1PRPF38B
Genes (28): B4GALT6 C1orf226 DDX3Y DYNC2I1 EIF1AY GOLIM4 HMGN5 IRS1 KDM5D LIAT1 MUC20 MXRA5 NECAB1 NLGN4Y NSRP1 PHGDH PI16 PRPF38B ROR2 RPS4Y1 SAA2 SFRP2 TCEAL9 TRDN USP9Y UTY ZFY ZRSR2
